Paper: PMC7590491
Source: Rummagene, which extracts columns of genes from supplementary tables. Genes are given as human symbols even where the study used another organism, and not in the table's order.

Column: 12862_2020_1702_MOESM1_ESM.docx-4-geneid
Caption: We generated whole-genome sequences of 9**1**  Additional file 1. Additional Figures and Tables. Figures S1–S10, Tables S1–S8 and S10–S13: additional data to support the manuscript (see text for references)
Genes (63): ABCF1, AIFM1, ALDH3B1, APOA5, ASPNAT, ASPSCR1, ATAT1, BUD13, CATSPER3, CCM2L, CHKA, CLEC3B, DCXR, DGKD, DHX16, ELF4, EXOSC7, GNL1, HCK, IL9, KMT5B, LECT2, LRRC45, MAFG, MATR3, MDC1, MRPS18B, MYADML2, NDUFS8, NELFA, NHLRC3, NOTUM, NRM, OTUD3, PACSIN2, PAIP2, PLA2G2E, PLAGL2, PPP1R10, PPP1R18, PROSER1, PRPS2, PRR3, PYCR1, RAC3, RPA2, RPP21, RTL9, SIRT7, SLC23A1, SLC25A48, SMPDL3B, SOX2, TCIRG1, THEMIS2, TM9SF4, TNFSF15, TNFSF8, TRIM39, USP40, XKR8, ZDHHC3, ZPR1

Column: 12862_2020_1702_MOESM1_ESM.docx-6-gene_id
Genes (56): ACTG1, ALAS2, ANO1, AP1G1, APEX2, ARFGAP3, ARL16, ATP2B2, BCOR, CACNA1B, CAND2, CCDC137, CCM2L, DEFB121, DENND6B, EYA3, FAM53B, FSCN2, GHRL, GPR158, HCK, HGS, HM13, ICA1, KDM2A, MAFA, MRPL12, NPLOC4, OXLD1, PACSIN2, PDE6G, PFKFB1, PHLPP2, PLAGL2, POFUT1, REM1, RHOD, RHPN1, RPA2, SEC13, SLC25A10, SLC25A48, SMPDL3B, SPIN4, TANGO6, TM9SF4, TMEM40, TMEM42, TOP1MT, TRO, TSPAN10, XKR7, XKR8, ZC3H3, ZNF674, ZXDB

Column: 12862_2020_1702_MOESM1_ESM.docx-7-gene_id
Genes (15): CDK10, DBNDD1, DEF8, DRC4, FANCA, FRMPD4, LPIN1, SIL1, SPATA2L, SPATA33, SPIRE2, TCF25, TUBB3, VPS9D1, ZNF276
